Paper: PMC12630347 (part 2 of 3)
Source: Rummagene, which extracts columns of genes from supplementary tables. Genes are given as human symbols even where the study used another organism, and not in the table's order.

Column: mmc1.xlsx-Mature_AC-Unnamed_0
Genes (566): FAM13A, SLC6A8, NEDD9, KIF21A, ARRDC3, MOV10, TMBIM1, PLGRKT, TJP2, SPINT2, PPP1R2, UBE2H, SNAP29, CDC42, BACH1, MUC1, BDH2, CCDC186, CIB1, PI4KA, CDH1, SRGAP1, ANXA4, DST, DUSP16, PKIB, TMEM171, UNC5B, FA2H, TRPM6, EPCAM, CHMP2A, MBNL1, RNF19A, SGMS2, FAM3D, MARCHF5, PDK4, CRB3, CD68, CEACAM1, PTGR1, PLAU, BAIAP2L1, TOB2, LAMA3, STK17B, SLC25A24, BCAR3, FOSL2, MAL2, ATOSA, UBE2B, CDHR2, TPRN, CLRN3, PLAC8, LAMP1, TNFAIP3, NET1, CD2AP, PTPRR, SLC25A34, DUSP1, ITM2B, MKNK2, ZNFX1, SLC38A2, CDKN2B, DNAJB9, BDNF, ADGRF1, ABCB6, DEFB1, SPECC1L, ITPK1, MYO7B, MUC12, DOCK5, KRT8, HYCC2, VAMP8, UBE2D3, TAX1BP1, VSIR, ANPEP, CLDN4, CASP10, OCIAD2, SLC35F5, SMAD7, MEA1, ARPC1B, PARP4, SERPINB5, VPS4B, TTC39B, PTTG1IP, FABP3, LAMB3, GPRC5A, MCL1, ARRDC1, NDUFB2, DHRS7, SLC49A4, ETV3, MCOLN1, CRIP1, VAV3, PDLIM2, KIF2A, A1CF, EPS8, ARRDC4, CST3, MAPK6, MGAT4B, S100A14, PEPD, TOB1, CXCL16, SASH1, MAP3K2, GNA13, RTN4, GLS, MVP, ROS1, ABCA1, RNF103, RAB8B, CABLES1, SH3D19, TMTC2, MAP3K13, SLC39A14, HSD17B11, UBE2L6, LACC1, FUCA1, RETREG1, RAPH1, SLC26A2, RP2, MAPRE3, PLPP1, S100G, UBD, TNFRSF21, PAG1, ABLIM1, GCNT3, RHOU, EXOC5, ETS2, BLOC1S6, ERBIN, SLC40A1, TPK1, DEPP1, SYNGR3, GAB1, OSBPL3, ATP8A1, CLSTN1, GRN, TBC1D9, SERINC3, CLDN7, CPNE8, PPP2CB, CDKN1A, ACAA1, PRR13, HEPH, B3GNT5, SLC6A14, RRAGD, EEPD1, AHNAK, SUCLA2, YPEL5, COBL, CALML4, GTF2B, HIGD1A, GIPC2, TES, B2M, TMBIM6, MIER3, HPGD, XIAP, RAB11A, EIF4A2, REXO2, PITPNA, ARHGAP27, TRIM25, RHPN2, F11R, ABHD5, MKRN1, PHLDA1, ADAMTSL5, TMIGD1, RASSF3, FAM162A, ABCD3, IRF6, MAPK4, PPP1R14D, MXD1, BRI3, LMO7, JMJD1C, TUBA1C, WARS1, SDCBP2, ARL14, RTP4, SAMD9L, ZDHHC20, IFNGR2, MYO18A, S100A11, CRIM1, CHMP5, JAK2, MS4A12, PRAP1, ANGPTL4, FRMD4B, TRPV6, RIGI, SCP2, FCGRT, PNPLA2, PRDX6, SAT1, SELENOP, SLC12A7, YOD1, MAPK1IP1L, UGP2, CAPN2, DHRS11, RRAS, POF1B, PRR15L, EPSTI1, RHOB, LURAP1L, CHP1, SOCS6, SGK1, WWC1, B4GALT5, RAB7A, DNAJB1, CGN, TAGLN2, P4HB, ACADL, UBB, RAI14, NT5DC4, LRP10, RAB32, SNRK, RNF181, SLC67A1, INSR, LRRC19, TAB2, PSAP, RNASEK, GABARAPL2, SDC4, CHMP3, ELOVL1, SAP30L, STK24, KLF6, PHLDA2, IFIT3, DENND4C, TAX1BP3, AVPI1, SLC51B, SGCB, NFE2L1, SLC30A1, ATF3, ACADM, NPAS2, SOWAHC, FTH1, EIF4G2, NHERF1, MAP1LC3B, LUZP1, PNP, HERC4, RND3, TCN2, PAPSS2, IFIH1, MTUS1, ANXA1, CTSS, CYBA, TP53INP1, CAST, MYO1A, SLC51A, AFF1, PARP12, INSIG2, HMGCS2, EPHA2, EMP1, PSEN1, TNFSF10, CNNM4, SERINC2, AREG, MAX, CISD1, IPMK, KIAA1191, RASGEF1B, MFHAS1, DHRS1, IFRD1, SERF2, EZR, NCKAP5, HERC6, WDR1, DGAT2, GTPBP2, POR, VEGFA, TUT7, AMHR2, EGLN1, SLC39A4, BMP2, H1-2, CA1, SRD5A1, P3H2, TLR3, PLIN2, ABCB1, THBS1, VSIG10, TXNIP, FBXO25, BNIP3L, CTSV, PLEKHG6, PRSS8, PDCD6, EPS8L2, SLC20A1, MICAL3, NOXO1, HEXB, PPP2R3A, CPT1A, TMCC3, VNN1, LGALS9, KLF4, INPP4B, MYO15B, SERTAD1, FAM241A, LITAF, PAQR8, HBEGF, SKP1, SAMD9, RAB30, RNF19B, LGALS3, DPEP1, CAMK2N1, ABCA12, LEKR1, CGRRF1, S100A12, RAB22A, SFN, SORBS1, SPTSSB, MAP1LC3A, ARHGAP5, FBXL3, ASAH1, ARHGEF3, GPNMB, CLDN3, DSTN, APOBEC1, SLC30A10, PARD6B, FKBP1A, SEMA3C, ARSA, APOBR, TMPRSS2, CA12, APOB, SPTLC2, BMP1, IL1A, SPINT1, PDCD6IP, PFN1, LMO4, TSC22D2, SLC43A2, CTSA, FNIP2, RAC1, CCDC71L, HMOX2, PRTG, PLCD3, SLC46A3, AGMO, CTNNB1, GTPBP1, CCNG2, ALAS1, OSBPL1A, ACAT1, USP18, KLHL24, CAB39, S100A6, AQP8, BIRC3, CCNI, CLIC5, LY75, LASP1, IFNAR1, EGLN3, NMD3, MARCHF3, ACOX1, CTSB, VPS37B, ATP6V1G1, CDH17, BNIP3, CRIPT, RMND5A, DUSP6, FCHO2, AGR3, ENTPD5, PTP4A1, TDRD7, NECTIN3, ACAA2, PIWIL2, SLC37A2, PIK3C2A, ITGB6, DMXL2, ATP6V0C, LRRFIP2, PDE4DIP, MERTK, PRKCE, HADHA, FOXO3, PRSS12, NECTIN2, PARM1, NHSL3, TSC22D1, ANKRD13C, TPPP, ASAP1, RCAN1, WSB2, HEXA, GNG12, TET2, SNX9, CD55, PALS1, HADHB, SQSTM1, COL17A1, CPT2, BTG1, HK2, PIP4K2C, CYP4B1, TSPAN1, NUDT4, WIPF2, SMIM22, REEP3, UGDH, JUP, MAP4K4, UGCG, CLIC1, TCIM, MYO1E, SACK1H, GABARAPL1, TXNDC17, SLC11A2, CASP3, PLEC, SLC15A1, CTSZ, RPS6KA1, FTL, MAML1, LAMP2, YPEL2, FGD3, CD9, ACAD11, PPFIBP2, FRK, GMFB, IFNGR1, EHHADH, SLC27A4, OASL, DAZAP2, BAX, CSTB, LPIN2, OPTN, ABHD2, CPEB2, IFI44L, ACTB, RIOK3, ATP11B, ST14, MAF, RARRES2, DCAF11, PRDM1, G3BP2, GABARAP, TAOK3, ACADVL, GGTA1, RHOC, CAPN5, TACC2

Column: mmc1.xlsx-BEST4-Unnamed_0
Genes (677): SLC25A3, JUNB, EFCAB14, CHMP2A, GDA, GSTP1, RARRES2, FUT4, SMDT1, MAL2, HYKK, IHH, TMEM205, MBOAT1, SRA1, FMO5, SNX29, DHCR24, SRSF4, CCNYL1, CLTB, GOLM2, RPS8, ARPC2, JTB, PIAS1, INAVA, PLK3, TUBAL3, ATP6V0C, FYB2, RAB10, PLA2G10, GK, OSTF1, CLDN7, ACTG2, PBX1, NAPSA, SIPA1L2, SH3RF2, TUBA4A, IL33, MMP16, TIAM1, FAM107B, EPB41L4B, PSMB10, RPS14, GKAP1, TPST1, NPY4R, PPP1CB, SSH2, ZNHIT3, PRR5L, CAPZA1, OTOP2, CCDC68, SCPEP1, CAMK2N1, TSPAN8, CLASP1, GLIPR2, CD302, ERP29, VPS39, XRCC1, TMEM59, PNP, GNPTAB, SORT1, TMBIM1, HOOK3, CLIC5, SLC22A7, PRKCE, GPSM2, NMI, CREB3, BCL2, RPL3, CAMK1D, PLEKHJ1, LAMTOR5, CFTR, EGLN3, PRR13, UBL5, AP3S1, CAPG, NOTCH2, HEPACAM2, UGT8, NAE1, PLAAT3, EBPL, HTATIP2, RPL13A, PRDX1, HPD, PPM1K, MAP7, MARCKSL1, MEIS1, PRXL2A, GRTP1, EPHA1, SLC1A4, SDR16C5, DECR2, CHST4, CDC14A, MRPS6, AEBP2, COQ10B, DNM2, MTF2, PLD1, ATP6V1F, CPEB4, VDAC1, MGAT4A, CALML4, ALDOB, NT5E, RAB4B, EPCAM, PIP4K2A, TAF10, S100P, SRGAP2, LAMP2, MFSD6, CAPN5, MRPL17, PLEKHA3, AADAC, ARPC3, SEMA3C, CMTM6, ERC1, C9orf72, LGALS9, HEBP2, SPATA13, MRPL9, PRKAR1A, VIPR1, RPL36A, MAN1A2, PPP1R2, GUCA2B, RPL8, TGOLN2, SELENOP, TMCO1, PCSK6, ZFP36, SMIM3, IDS, ANXA1, GPA33, HES1, ME1, NIPAL3, FER, PLCL1, GCNT2, NENF, ACSBG1, SCIN, RAMAC, RNF186, ACSM3, STRN3, PON2, ANXA8, GSTO1, MIER3, PITX2, AKR1B10, SH3BGRL, MPP7, RPL6, DYNLL2, ATP6V1G1, SMIM14, SLC35B2, TIPARP, KDM5B, ATP11B, OTULINL, G3BP2, RILPL2, SLC44A2, PLOD2, TXN, RANBP17, SLC39A1, EIF6, ATP6V1A, SLC50A1, YPEL2, ALG5, KANK1, GHR, LAMTOR2, CST3, STXBP3, NUCB2, CFL1, ILDR1, BBX, DPYD, ETV5, TMEM35A, RPS18, MAGI3, PSMB8, PHLDA3, DTX3, CRACD, EIF1, ZFP36L1, EIF5B, PFDN5, NEURL1, TMEM98, UBC, SAMD9L, HEXB, ACBD3, FLNB, RHOV, DSP, FABP6, RHEB, RNASET2, GNAI3, LDHB, WNK1, FHL1, S100A14, RPS10, SAMD9, TNFSF10, RAC2, PLLP, BCAP31, YBX1, KRTCAP3, TMEM45B, ANKRD44, THOC2, MTPN, SRP14, CA4, SH3BGRL3, VPS36, RPS19, RNF19A, PAK2, BHLHE40, PDGFA, VAV3, H3-3A, NAGA, GRB2, SCP2, CERS6, SLC44A3, PIGP, TAGLN3, ALDOA, KRAS, METTL21A, ARL6IP5, PSD3, AKAP9, GABARAP, INPP4B, NECTIN1, TXNIP, ADAM9, RAC1, GUCY2C, UBE2A, S100A13, TIFAB, SAR1B, ABCB7, PARP16, PLCB3, PSENEN, RPL28, RABGAP1L, ALDH2, ID1, ADGRD1, SC5D, SDCBP2, CDK18, SKP1, ADORA2B, RASL11A, ABCC5, ARPC1B, PPP1R1A, ITM2B, HNF4A, NOXA1, TXNDC9, SPINK5, SNRNP27, PPCS, CAPNS1, FOXA1, PRSS8, MYO6, SMPD3, S100A11, DYNLT1, RACK1, PGRMC1, CORO1B, TSPAN3, RALBP1, GUCA2A, GSN, LAPTM5, SLC5A3, EFHD2, LRRC8B, HOMER2, FBXO27, TGM7, PLD3, RAB27B, MYO1A, ETV6, IFNAR1, PSMA4, DBNL, SPCS1, TMEM50A, MBNL3, PLXDC2, SAMHD1, GANC, PHLDA2, TMSB10, ITGB1, ITGAV, SNX2, BLVRB, SOD1, ANK3, RSBN1, ACYP2, RTN4, GADD45A, SYAP1, SGK1, PLEKHA2, MSMO1, HID1, CLTA, RRAS2, DSC2, NAV2, GLOD5, PITPNB, SPCS3, GALNT18, GABARAPL2, WDR83OS, SSH1, TSPAN6, STYXL1, SIL1, ASAP2, CTSC, MYO1B, CHMP4C, SSU72, TLN1, PPP1CA, NSF, DCTN3, FRMD4B, SOCS1, ABCC1, EML5, FMNL2, RNASEK, MYCN, UXS1, PSMB9, PPP3CA, BAD, NACA, MAT2B, STAG2, ILRUN, SUB1, KAT6B, TTC3, RALY, FUT8, IGFL1, EPB41L2, GNAI2, ID2, SETD5, FRY, CXCL16, LIMD1, FOXJ3, RPL5, METRNL, TMEM161B, KRT8, MIEN1, PDE4DIP, TALDO1, JAK1, RPS4X, PRDX5, COTL1, CRIPT, IL1RN, MID1IP1, VAMP8, HMGCR, UPP1, KIF1B, RBPMS, UAP1, MITD1, GNG5, TLN2, ZYX, RC3H1, CALM2, YPEL3, EIF4A2, TPM4, KRT19, DDAH2, TUT4, USP3, B4GALNT3, TPI1, HMGCS1, CDX1, SPINT2, CTSZ, SPCS2, CNN3, TUBB4A, REEP1, PLEKHG1, SMCO4, GRN, ARFIP1, CLDN3, LAPTM4A, SLC39A10, NDUFA6, EMP1, EFCAB11, ISCU, CTSS, SMAGP, IGFBP5, CD55, H1-4, MED10, SLC67A1, MGST3, CD9, B3GNT2, BMAL1, POLD4, CHMP4B, GPBP1, SAP30L, PLEKHA5, SLC23A2, FBXL17, MAPRE2, BMP3, TPM3, UBXN1, CDHR3, HERC6, RPL26, ZNF277, BID, TPD52, BEST4, SSR3, NPDC1, SPTSSB, EEF1A1, RHOC, DYNLT3, BACE2, GLUD1, FILIP1L, CCDC3, ANKRD31, RAB13, PROX1, SMIM7, JPT1, ELMO1, RPL24, CDKN1A, TMEM54, NEDD8, DAPK1, CTSB, PPP1R9A, PPA1, CA7, ARF6, COMMD3, FEZ2, ATP6V0D1, RPS24, S100A10, PDGFC, ENO1, GABARAPL1, SMIM22, SLC20A1, TMEM61, PDK3, NAA50, BLNK, ESYT2, PLBD2, HSD17B2, RPL23, RHOF, PPP1R14D, CLIC1, RPL7, ATP6V0E1, BSG, REXO2, CCND3, KMT2E, LPP, CDX2, CHMP5, GPX4, MEP1B, DPEP1, REEP3, RAB8A, TMEM51, CISD2, PCSK5, RPS3A, ANXA2, ARPC5, KRT18, IRF2, PDK4, LCLAT1, TNFRSF21, EFNA1, ACP2, PRKACB, AMHR2, RNF152, BRK1, BRI3, AHNAK, USP8, STRN, CRIP1, FAM135A, PDLIM1, SMARCA4, RAB3B, TUBB4B, TUBA1C, PLBD1, RESF1, SPINK8, VPS28, MYZAP, KANSL1, ZDHHC14, HECTD2, APAF1, EEF1D, TSPAN1, CD68, SF3B1, RRAS, SQSTM1, B2M, STARD10, LIMCH1, BTG2, STX7, RHOA, ATP6V0B, HIGD1A, GPR137, RPL37A, ADCY5, SATB1, EPS8L3, GAPDH, TMPO, UCP2, CDYL, RAB11A, GNB2, VAMP2, MAP1LC3B, HSD11B2, KCNN3, FDFT1, PTTG1IP, GPRIN3, NHERF1, OGT, SEC62, CAP1, EEF1G, CC2D1B, PRKAB2, SPINT1, ATXN7L1, NRARP, PNISR, PDLIM2, FAM162A, WWP2, PHTF1, SDCBP, RPS7, ADGRF1, ADAM10, SCAMP2, CHMP2B, LAMP1, LIPH, FBXL20, PSMA5, MEGF9, GMCL1, IGSF5, BNIP3L, PAPOLA, IER3, MGAT4B, MAP1LC3A, RIN2, S100A16, CROT, KLF12, PRR15L, PFN1, SOCS2, NFKBIE, GNAI1, FNDC3A, MAT2A, FAM32A

Column: mmc1.xlsx-Goblet_cells-Unnamed_0
Genes (990): FAM174B, MAPRE2, ACVR1C, MTFR1, SUCLG2, SLC22A23, LGALS4, LYST, TARS1, TPD52, STAG1, SVIL, CAPN9, CAB39, SPINK4, ARFGAP3, PRDX4, SCIN, MYO5C, COPG1, TMED10, CREB3L4, GMDS, BOD1L1, N4BP2, USP34, ETV3, TAPT1, LIPH, RAB6B, PRR14L, BTG2, FAM13A, SOS1, RALGAPA2, SGSM1, SSBP3, PTOV1, MEGF9, EGR1, PELI1, ENPP4, PDLIM1, ZSWIM6, COPA, SORT1, TTC3, HSD17B2, NAALADL2, ZRANB1, TMED2, TMED7, BBX, TP53INP1, MLLT10, DUSP10, RAB11FIP1, SLC1A4, UNC13B, ZNF644, CCPG1, ALDOB, ID4, ROS1, FGD6, GSTM3, RAP1GAP2, TOX, SUSD6, ETV6, CAMK1D, PRR15L, TACC2, CAMK2D, TGIF1, MAGI1, ATP1B1, KLF4, PTPRJ, TTC28, CD276, RFX7, SLC60A1, ARAP1, SYTL4, ENOX2, SPIRE2, HOOK3, RBM5, GOLGA3, TCERG1, NCALD, KREMEN1, DMD, VGLL4, MYO10, PCK2, ARFGEF3, CMTM6, EVI5, EPB41L2, SELENOF, KAT6B, IBTK, TFF3, CAPZB, LNPEP, NEDD9, SPDEF, ARF4, DIP2B, APPL2, JUN, PAWR, COPB2, COP1, CD59, NRG4, SLC30A7, ZNRF1, TM9SF2, SMIM7, GALNT10, ZBTB20, CLDN4, GALNT13, BAMBI, ADAM10, USP6NL, SLC39A11, SH3RF2, CARMIL1, ARHGAP10, CAMKMT, ACSL1, VMP1, ARAP2, RHPN2, BMP3, LRBA, PNISR, ITPRID2, CRACDL, ARRDC3, SELENOS, NEK10, SPTSSA, GPR39, YPEL2, FOCAD, SYTL5, MAN2A1, RAB27A, RBFOX2, HDAC8, DNAJC1, SPATS2L, MON2, UBR3, IGSF5, SPCS3, MYOF, TSPAN13, WFDC2, STXBP6, SLC35C1, PLEKHA5, EWSR1, KANSL1, AFF4, SRSF5, RAPGEF2, PPP1R10, OGT, DAPK1, HERPUD1, MGAT4A, PDLIM4, ATOSA, LRMDA, FGFR2, FER, REP15, S100P, GUCA2A, FNDC3B, RIOK3, FER1L6, PDS5A, FAM222A, CTNNA1, STIM2, GORASP1, LONRF1, ACTN1, SAMD9, MYO1D, MSMO1, DNAJC10, GNA14, FKBP11, TSPAN12, TMEM61, QSER1, CSRP1, RASEF, STK38L, CRY1, GALNT4, RRAS2, PTPRN2, PPM1B, ABHD17B, SLC71A2, SHROOM3, ACSS2, HES6, VKORC1L1, FBXW7, MDFIC, HSD17B12, B3GALT5, KLF6, SLC22A15, DRAM2, RAPGEF5, STK3, ERGIC1, SMPD3, GLCCI1, ENTPD7, ST6GALNAC1, SLC10A7, GALNT12, STX5, STT3B, CASD1, MAP3K14, TNFAIP8, KCNMA1, ARB2A, AKAP9, KATNBL1, UMAD1, EXPH5, ANKIB1, ATF7IP, WSB1, BCAS1, MME, TSC22D2, BTAF1, NCOR1, GOLGA4, UBE2E3, DUSP4, ACBD3, PPP2R2A, SLC44A1, GFPT1, ILRUN, TXNIP, PYCR2, PDIA5, ENPP1, TRPM7, SAMTOR, SH3PXD2A, TMF1, NCKAP5, TM4SF5, GOLPH3L, ACSL3, BMP2K, NR4A1, SMYD3, MARCHF8, YPEL5, KLF2, FXYD3, ELAPOR1, SCNN1A, CALU, CERT1, BAG1, ZFAND3, IFT20, AGR2, ASH1L, PLCH1, TRAFD1, SRF, TCEA3, ZG16, ERI3, SUN1, RETREG1, FMNL2, ZNF521, ZBTB4, IL1RAPL2, RNF43, PDLIM5, THRB, SELENOK, ST3GAL1, LDLRAD3, NEO1, DAD1, WDR37, TC2N, ROCK2, PPARGC1A, DLGAP4, FBXL17, RMND5A, SLC50A1, COG5, MORF4L2, RAVER2, PLCL1, NR1D2, SEC61B, RAB15, CDC42EP4, WDR26, NANS, NCOA2, CHMP4C, NXPE1, SPINK8, CEP162, SATB1, NF1, ELK4, PDXDC1, MLPH, KMT2E, NBAS, ANKRD13C, ARL15, TFCP2L1, GGCX, SCMH1, GLUL, SCAMP1, MANF, ARMCX3, ZNF638, ATF3, MXD1, FAM3D, MCF2L, ARL5B, DBNDD2, DUSP16, KCNMB2, PDIA6, C1GALT1C1, PHF3, AZIN1, CCNI, UAP1, GMCL1, RPS6KC1, SEC63, PHF21A, B3GALT2, GSN, PPP1R9A, AHR, RPN1, FHDC1, DOP1B, TES, HMGCR, ARHGAP5, PDIA3, KDM3B, SSR2, UCK2, ZSWIM5, STRBP, RAB13, NPDC1, KCNK5, ENTPD8, MAGED2, SYNGR2, PNRC1, ESYT2, NFKBIA, DLG1, GNAQ, MAP3K20, CRELD2, GORASP2, PLOD2, CCDC82, TEX2, SMIM14, LSR, PPP2R5E, GOLPH3, ST3GAL3, ANGPTL4, CDCP1, OSBPL2, CEMIP2, EPRS1, FDFT1, MAPK8, TTC39A, ARHGEF38, GALNT1, UBAP1, ZFC3H1, ZNF148, TCF7L2, SLC38A10, ARHGAP32, INSIG1, SREBF2, CACNB2, TUBD1, ZC3H11A, KCNK1, SQLE, MTUS1, SLC25A38, DYRK1A, DEPTOR, TSPO, ZCCHC7, GOLM2, FMN1, SPTY2D1, TDG, CAPN2, SDF2L1, TXNDC11, PSME4, GBF1, RBM47, TMEM59, SLC2A13, SLC25A33, ERN1, LRP6, DUSP1, STARD10, TSC22D1, ELF3, METTL15, BAZ2B, CEP89, TIPARP, SOWAHC, IMMP2L, ANXA4, CLIC2, SOX4, GSAP, CEBPG, DYM, CELF2, TRAM1, SC5D, CILK1, CNNM2, NIPBL, MPP7, PLXDC2, RAB1A, JRKL, ERP44, TOP2B, ARFIP1, TNIK, SH3RF1, PLCL2, SPCS1, NSD3, TASP1, RNASET2, SASH1, MAML3, KLF13, PTPRG, LRIG1, ID3, FFAR4, ATXN1, STXBP5, FKBP5, PLD1, UFSP2, CSNK1G1, RPH3AL, DTX3, RNF217, MAFF, UBE2E2, SGSM3, FAM177B, SLC2A1, MACF1, TCIM, EGFR, APP, FNDC3A, QSOX1, ERN2, MAN1A1, PAN3, NEDD4L, GALNT3, ADD1, PLCB4, FERMT1, RRM2B, ATAD2B, RBMX, ALG5, NT5C2, TLCD3A, MYH9, SMAD3, PLA2G10, LMAN1, PDE7A, CBS, SDC4, SPAG9, MYOM3, FRYL, HID1, PCNT, MACROD2, MARCKSL1, NME7, GALNT5, SPRED2, NAV2, TMEM248, HOMER1, NPAS3, IER2, ATF4, UBC, MLLT3, PRR15, TRIQK, PPFIBP1, SPPL2A, RRBP1, BTBD7, GADD45A, CALM1, NUCB2, MIA3, SSR3, NBEAL1, FHIT, TMEM87A, NR4A2, GSS, NRG1, LCORL, GPBP1L1, SREK1, SEC62, CA8, TTC39C, GOLGB1, KDM3A, CARD6, DDX5, KMT2C, JUNB, RASD1, DEPP1, CDK13, GNAO1, GNE, ALDH2, DMXL1, SPOP, TGOLN2, DOCK8, EDEM3, IRS2, JMY, VTI1A, SPCS2, TLK2, RPN2, ARID1B, TASOR2, FAM20B, SIK3, RALGAPA1, PRRC1, TCF12, PPM1H, CAMTA1, CDKN2B, ATP2C2, SLC12A2, CLK1, MTMR8, BNIP3, CDYL2, REEP5, TUFT1, YIF1B, SEL1L3, KLHL32, SND1, LDLRAD4, REG4, SLK, PCSK7, ARCN1, POC1B, GOLM1, SERP1, FOXP1, XBP1, MUC1, DAP, STAT3, ZRANB2, SARAF, HMBOX1, FGD4, ARFIP2, PPP1R12B, VPS54, AHI1, TNKS, MTSS1, KDELR2, GCC2, COBLL1, DOCK9, SYTL2, TOB1, DHX32, REV3L, RPAP1, USP3, DIP2C, FAM168B, PDE4D, HEPACAM2, MUC13, RAPGEF6, BMPR1A, ATP2A3, RAB27B, HES1, LDLR, WWOX, TXNDC5, ADAMTS6, DIAPH2, PTBP2, TBC1D5, MCTP2, SEC24D, ELF2, FOS, MCFD2, ZFAND5, OPHN1, TEP1, CBFA2T2, USP54, AVL9, PDCD4, RASSF1, GALNT8, YEATS2, MBOAT1, SDCBP, TBC1D30, TLE4, HM13, PKP2, ST3GAL2, FBXL3, YTHDC2, LITAF, SYNGR1, SLC12A8, RSBN1, CHD7, NR3C2, SEMA3A, ZMYM2, USO1, CLSTN1, MAP7, SYT14, HECTD2, CADPS2, MED13L, TPP2, MGAT5, TMEM87B, KDELR1, MBNL2, ANKRD17, SMTN, CFAP20DC, SEC23B, SPRED1, ELF1, ASPH, SLC4A7, SIDT1, RASSF6, SIPA1L3, UTP25, LNX2, PPIB, MFSD6, SPATA13, SLC37A1, COG3, SRGAP1, PITX2, ERLEC1, GMPPB, FCHSD2, SETD5, CRACR2B, GALK2, SDC2, ETS2, ERRFI1, SEPTIN10, KRTCAP2, HSP90B1, CALCOCO2, KRAS, CERS6, RGS17, ZNF622, RAB3GAP2, MRNIP, RPS6KA5, TJP2, DHCR24, SRSF11, ZNF532, KIT, PIP4K2A, SEC61G, ANKRD28, MAN1A2, LAPTM4B, SLC7A1, TVP23C, SEC22B, NTN4, FCGBP, TCF4, LMLN, RBPJ, ANKRD12, RERE, RABGAP1L, KCNK6, ESCO1, ARHGEF26, ICA1, VCL, ATP8A2, SIPA1L2, RAB2A, RSBN1L, OSTC, AOPEP, PDZRN3, DPYSL2, FOXO3, FKBP2, DNAJC3, NUP35, CPD, DAAM1, MISP3, UTRN, BNIP5, GPATCH1, SSR1, KRT18, TMEM263, FAM117B, YIPF1, GALE, CSNK1G3, CCDC50, SYBU, ANKHD1, ATP13A2, REPS2, CHST4, GSE1, REEP1, CKAP4, SLC35A2, KLHL13, TAGLN3, FAT1, CCNJL, KLF3, REL, KIRREL3, CTPS2, STARD4, CPEB3, P4HB, CPM, NIPAL2, CRACR2A, RNF128, ATP13A3, MIA2, BCL10, PMM2, PIP5K1B, ATP2A2, YWHAH, ALCAM, EIF2AK3, COQ10B, RNF32, RFX3, TMED3, EFNA5, DDOST, ID2, EFCAB8, GCNT1, TNFRSF21, BCLAF1, RFFL, LGALS9, FOXJ3, TMCC1, TMEM164, VPS13C, CHD2, HOMER2, UBE2Q2, LUC7L2, DENND2D, ARIH2, ELMO1, ZDHHC14, ATP9A, KIF16B, APLP2, RNF11, GRHL2, NIPAL3, TFF2, RASSF7, CASZ1, CREB3L1, SRRM2, AFF1, NNT, SEC11C, CDC27, MTHFD1L, PRKN, TEX14, SRPRA, BRAF, KDM6A, PCMTD1, HSD11B2, B3GNT7, SEC61A1, PROM1, SMG6, GPCPD1, NPAS2, BCAT2, EIF2AK4, LRRC26, EMP2, GALNT7, CHD6, SLC1A5, HMGCS1, EXOC4, GAN, DERL1, SDF4, DPYD, FAM3C, DDIT3, SGMS2, TFG, RSRC1, FAM107B, RREB1, B3GNT2, COPB1, TNRC6B, TRA2B, BCAS3, CALR, SLMAP, RABAC1, MOB2, SYT7, CNKSR3, MAGI3, SLC39A7, PARD3, SELENOM, ITGA2, SNX9, SCAPER, TENT5A, CYRIB, PUM2, SPINK1, RASAL2, FAF1, RAB3B, CACHD1, TTC17, EHD4, RHOB, DAG1, TMCC3, GFUS, SLC30A5, SEC24A, KIAA0319L, CLIP1, NR6A1, CLCN3, PALLD, GPR108, VPS13B, HIVEP1, SRP19, CCDC149, SIPA1L1, HYOU1, HDLBP, FUT4, DNAI7, MAPK14, NEURL1, SIK2, ETNK1, PDZD2, EXT1, GAL3ST2, MTARC1, ATOH1, BCL2L11, NUS1, HIVEP2, RALGPS2, BTBD9, SCFD1, TRIP11, SRXN1, KMT5A, ST6GAL2, LRRC59, BTG1, TMC4, MFSD6L, FHL2, PDZD8, BACE2, JARID2, PDK3, FNBP1L

Column: mmc1.xlsx-EEC_CHGB-Unnamed_0
Genes (1347): VAMP4, ARF5, FKBP2, NBEA, ICA1, SLC17A5, PAGR1, TENT5A, FNDC3A, PDCD4, DACH1, GNG11, CMSS1, SNU13, PRKAR1A, SDCBP, RNF128, UBL3, SNX18, HOXB9, MACO1, ZNF609, CERS6, SRSF7, PLD3, TLK2, TRAPPC5, SYT4, CREB1, KCNB2, TMSB15A, PTPRO, B4GALT6, ATP6V0B, RBM5, PLCB4, NBN, SYNGR2, TOR2A, ACBD5, CNPY3, IFT80, NRXN3, DTD1, CLASP2, FAM184B, MIGA1, MPPED2, ZNF428, CAPN8, UNC13D, NCALD, AOPEP, SH3GLB2, SAMD12, MBD5, SRSF11, ZFYVE9, UNC5C, MACROD2, HERPUD2, CRY2, ATG101, MBIP, UBXN1, RAB27A, NAA20, PDK3, CCDC127, TTC3, FAF2, TAF1D, KLHL32, SSR2, EFCAB14, PHF3, TNS4, NPDC1, SYT14, KRT18, DOCK3, AMD1, PALLD, DGUOK, PPP3CB, CFDP1, SCAMP5, PFDN2, RRP1B, ATP6V0D1, STMP1, TRDMT1, DYNLT3, ATXN7L3B, SCAPER, MAP3K5, MTERF2, GCH1, GON7, ARMCX1, KLHL24, FOXA1, HIF1A, SVBP, MMS19, RABAC1, ZNHIT1, SMS, PEX7, AKT3, RHOBTB3, FYN, DDIT3, FOXP1, TIMM22, WASF1, KCTD8, CPEB3, GALNT13, RET, PHF12, MAP1LC3A, RCN1, PDS5B, ERLEC1, PPP1R9A, JUN, LAPTM4B, LHPP, UBALD1, ADGRL2, REX1BD, GLIS3, ZHX1, ATP6V1G1, PFDN5, SLF2, FBXO3, TBC1D4, ING4, SENP7, P4HTM, TAF7, PDIA3, SERPINI1, TTC28, DYNC1I2, PRKD3, ENDOD1, ELOVL2, TRIQK, GULP1, DNAJB6, PARD6A, FBP1, LRIG1, DUSP10, ERP44, TACC1, PAIP2, CALM1, BTF3, TRAM1, DYNLRB1, FHL2, UBXN7, GABARAP, CHD6, ARL3, KIF5C, ATP6V1D, PNN, CDKN1B, UBTD2, MYO5A, SEC62, NAT14, PIAS1, MTSS1, RPS6KA5, CLN3, CCT8, STX2, PNRC1, NEK1, ROCK1, SPAG7, CFL1, TMEM160, MDP1, PCLO, YWHAQ, SCAMP1, SLC7A8, DEGS1, DDX42, ENPP4, BCKDHA, ST6GALNAC4, POLR2J, HES6, TOMM20, PLEKHB1, IL17D, VGF, HNRNPH3, PHF14, ABHD17B, CDK6, KCNIP1, EIF5, DCTN6, GABARAPL2, STX1A, VBP1, PSIP1, CST6, TBC1D30, TMEM260, GPX3, KLHDC8A, EIF1B, TMEM165, COPRS, UNC13B, ERICH3, MAP4K4, POU2F1, AP3M2, MAP4K5, LRRC42, EIF3F, NIPAL2, SLC16A3, CCNDBP1, PACRG, FIG4, ST18, SLC39A6, MYEF2, HECTD2, NUDC, FAM133B, OCIAD1, BAG1, CAMKMT, OGT, CUEDC2, CCDC66, CNBD2, BTRC, DHX9, CPEB4, NT5C3B, NOCT, GABBR1, NOSTRIN, SCAND1, ATP8A1, CEP170, PLP2, ZNF639, COL23A1, NRG1, VWA2, SGSM1, UNC13C, GPCPD1, YPEL5, CAMK2N1, GALNT3, DNAJA4, NEURL1, PKM, CYTH2, PRDX4, LSM14A, PTPRN2, MBNL2, HS6ST3, SMIM10L1, CLOCK, MXI1, SDF2, S100PBP, VAT1, TTBK2, SCHIP1, ZNF608, PHF21A, SNED1, PDE4D, RPRD2, ITPR3, ZNF512, MRGBP, KANSL1L, TPI1, ME2, SPCS2, ACTN1, LRRC36, BTG2, GLUL, PTMA, RBMX, GOPC, FXR1, LUC7L2, ZNF638, S100P, RAD21, HOOK1, NEDD4, RBM12B, RAB11FIP2, METTL27, DNAJB9, HLTF, FAM3C, STMN2, SHPRH, SETBP1, ZNF280D, UBR2, RHOB, COLEC10, SORL1, MORF4L1, ST3GAL1, RBP1, CAMK2N2, NR1D1, PLK2, SLC16A2, HECW1, DOCK7, ING3, IFT38, PWWP3A, CERKL, TGOLN2, BTBD6, PTPN13, GABARAPL1, NRK, DCAF16, CARHSP1, DDX5, IMMP1L, PHLDB2, SESTD1, GSTM3, TSNAX, B3GAT3, TMSB10, ZNF644, RCAN2, TUBB2A, IP6K2, GFRA3, CPD, CDA, SMAP2, MDK, KLHDC10, MGLL, SCG5, SYT11, DCTN3, SMC3, MRPS26, CLK4, RDX, CHN1, HNRNPA2B1, TF, DPCD, RAP1A, CACNA2D1, KDM5B, CFAP157, KCNK2, RPIA, MAPK8, TBCA, PREPL, ZNF711, KCNJ3, BLTP3B, ABHD14A, NAV1, SLC2A13, GNG2, STUB1, LIMA1, SLC66A2, UBXN4, CIT, FIS1, CRELD1, POGLUT1, DIRAS3, AGPAT5, SYNGR1, FAM168A, ILK, ASIC5, POMC, AKAP10, WDFY3, UBC, SYN3, PCNX1, SORCS1, TPGS2, PLAG1, M6PR, ARB2A, FEV, KCNMA1, RASGRP3, ENAH, MCF2L, UBA6, CRYBA2, LRCH3, PROS1, ZC2HC1A, RAB4B, ASH1L, RWDD1, SLC16A10, CACNA1B, TMEM219, HNRNPDL, CDC14A, ETS1, CEP83, CCNT2, UBE2D1, SRPK2, ATRAID, ARL13B, ARID5B, NWD2, PROX1, CNN3, BMPR1A, SPRING1, TERF2IP, SCMH1, PMP22, LCORL, DYNLT1, COMMD6, NUB1, AFF3, TAC1, CCDC88A, AP2M1, ANKRD37, TTR, GLO1, SUPT4H1, RPE, OAZ2, OXR1, EBPL, AHI1, OGA, RBMS3, UBE2B, GID8, SLC7A14, CADPS, NLK, LANCL1, PPP1R2, DYNLRB2, MACROD1, FBXO32, RBM39, GOLGA4, PIN1, APLP1, CAMTA1, RIMS2, PDE5A, ZNF827, TNRC6B, MARCHF7, ROR1, ELF2, SLC22A7, REXO5, GPX1, NUDT16L1, VAMP2, MAP1B, TEX264, STAG2, LAMTOR4, DPP8, TMEM205, SHISAL1, DGKH, MAPK13, PDE11A, XBP1, PJA2, STARD13, RAPGEF4, MANBAL, STK32A, KPNA5, ITPRID2, SH3BGRL3, DCUN1D4, SOX5, TOGARAM1, FOXD2, DYNLL1, PAK2, MFAP2, UBE2F, SERINC1, TSPAN12, KLF7, SPCS3, STAU2, FAM117A, ACTR6, ZFHX3, PLPP3, FRY, DNAH11, DPY19L1, CDC42BPA, ADORA2B, CCDC91, B2M, MISP3, PCSK1N, BHLHE41, GNG4, LRRC47, RNF11, PRLR, COTL1, RPS14, RERE, SCGN, DUSP5, SECISBP2, XRCC6, TNRC6A, CHIC2, TMEM200A, THAP5, ARL5A, THOC7, NUCB2, ARL6IP4, TNS1, SENP6, HDGFL3, RIT2, LPGAT1, PTBP2, DYNC2H1, ARID4B, TTC21B, GKAP1, NAP1L1, CCT5, TMEM51, FRMD5, HNRNPA3, AP3B2, HNRNPA0, NKX2-2, TMEM59, ARFGAP1, VPS13C, SNRPA1, HSPA5, CUTA, HOXA9, RPL9, ARHGAP28, BSCL2, TCEAL9, CSRP1, TRAPPC3, KIF13A, KLHL7, BCL2, THEM6, ADCY8, ZFP91, FAM171A1, IL12RB2, DAD1, MAPK14, GNPTAB, ECI2, ATP10D, PEBP1, REEP3, APPL2, RHOBTB1, RAB3B, MCRIP1, MAP2K6, IKBKB, GOSR1, THRAP3, HYI, SDR16C5, PRPH2, CAMSAP2, MOB2, ZNF292, EAF2, RFXANK, RCAN3, SERP1, EIF4A2, KIAA0408, R3HDM2, CD2BP2, KIFBP, MYO10, CHMP5, GK5, MLXIPL, MAP3K9, RBMS1, DOC2B, ECE1, ITGA1, INA, RALBP1, CDC37, CCDC50, MEAF6, ITM2B, ANTKMT, CAMK2D, RB1, ELOVL5, CSRP2, AUTS2, ARHGEF2, H1-4, CIRBP, RTN3, TGFBR3, KMT2E, MAF1, SDCCAG8, RXYLT1, ARFGEF1, PPP1CB, ARRDC3, TTLL5, NPM1, PNKD, ABCA5, HCFC1R1, KIAA1549, CISD2, SNX6, APPL1, PIGX, COMMD4, PLEKHA2, KIF12, PPP1R10, AFMID, PAFAH1B1, EIF1, NDFIP1, SEPTIN7, CCDC28B, CTNNAL1, ATOSA, CPLX2, MAML2, KIF3A, CFAP36, NOL4, CNTN3, GPBP1, STK17A, PDZRN3, UIMC1, TTC39A, SLC6A15, CAB39L, CDKL5, DTX3, PFN2, CARMIL1, FMN1, LRRC58, NBL1, PTPRE, KCNJ6, FAM174A, SREK1, KCNIP4, BTG3, TNKS2, PAK5, LUC7L3, CACNB2, GRID2, CAMK1D, CA8, CLTB, BEX3, NCOA2, BPNT2, NGLY1, ATP13A2, PPM1G, MAPKAPK2, FMR1, SMARCA1, AKAP9, SLC29A1, CASZ1, SMPD3, ZMYM2, RBBP6, CCT4, LIMCH1, THYN1, VGLL4, ARGLU1, EPHX1, FOXN3, RUNDC3B, HMGN3, LMNA, FBXW11, SPIN1, PTPN3, PSMD8, DENND5A, MIEN1, DDOST, NIPAL3, FAM241B, CPED1, FGF12, REV3L, UBTF, PRPF18, GPR35, VIM, PURA, ZKSCAN1, MACF1, ZMYND11, MBTPS1, AMIGO2, TZMP1, FUBP1, RASSF6, ZNF804B, SLC1A1, SARAF, GSTZ1, AIMP2, CACNA1C, DAPK1, GAPDH, GABPB1, PCMT1, GPC1, MAP2, TRIM9, IRF2BPL, SEC61B, RGCC, PTPRR, PINK1, TLN1, XKR6, DDC, STEAP4, CRYBG3, CXXC5, CCDC149, GSTK1, HERC2, ZBTB35, PAFAH1B3, MTCH1, LCA5, DEPP1, GNB2, BCAP31, RALGPS1, KCNG3, SELENOM, FBXO8, PDLIM4, WDR83OS, PCNP, RBX1, TSPAN3, NSD3, TBX3, MORC2, GNAI2, TSPYL4, EML2, MTCL3, MED25, PITX2, TFPI, MGAT4A, ISCU, STXBP1, BSG, TPST1, SCIN, LRRC24, POLR2F, PABPN1, SSU72, SSTR5, SAMD11, CFAP53, CDK5RAP2, PCNX2, PRDX2, LMO4, THRB, KIZ, PPME1, RPH3AL, ETV5, PPP1R3B, CNTLN, MRTFA, ZBED5, GIPR, PLOD3, SIK3, RECQL, ABCF3, L3MBTL4, TP53I11, ASCL1, PTOV1, ABLIM1, SLC36A4, LRRFIP1, AFF4, NUDT9, CELF3, SIL1, EML6, XKR4, WIPI1, ACSL3, CD59, PAIP1, HNRNPA1, MCTP2, XTBD1, LRRFIP2, RXFP4, CREBL2, ERO1B, PBRM1, CELF6, ATRX, RBBP4, DNAJC3, GPRC5C, TRIR, SIRT1, TALDO1, KCNH6, SNURF, CSTPP1, HUWE1, MYRIP, ADPRM, SQSTM1, LAMTOR5, DRAP1, PFKP, METTL26, TBCB, STAT5B, RUNX1T1, PBXIP1, ID3, ULK2, CCSER2, HMGCR, SORBS1, PPFIBP1, KHDC4, YPEL3, SLC38A11, ATXN10, TUT4, MRNIP, SCG2, SCOC, EXOC4, ZRANB2, PTEN, NMU, EMC10, TSPAN13, SERPINF2, CAVIN3, LIN7B, UBALD2, WNK3, TSTD1, PRSS23, NR1D2, SRSF5, PHIP, NEDD8, UCHL1, HOXA6, REG4, BANF1, TGFBR1, TXNL4A, BIVM, TRNP1, MINDY2, PTPRN, FSD1L, SSBP3, NT5E, TPH1, ABCC4, DENND2A, FZD7, PXK, VWA5B2, RGS7, PSMC5, ZNF277, STOX2, KIFAP3, PHC2, COBLL1, UST, VKORC1, IFT25, PIM3, KMT2C, NPTN, MKRN2OS, RNASEK, ERLIN1, VEZT, LAPTM4A, JAZF1, ELAVL4, KALRN, PDRG1, DHPS, FER, CCPG1, TEX2, SPSB3, EPC2, UHRF2, ZBTB20, CBX6, CNKSR2, RPS6KL1, PAM, GRIPAP1, VEZF1, SAP18, BBX, AGO1, SDC2, IFT57, SMCO4, LMBRD1, SRSF10, SPATS2, MARCHF8, PLEKHA6, GNAO1, HOXC4, TOX, CADPS2, IQCB1, NUCKS1, ACYP1, RAB4A, AIG1, DMTF1, CREBRF, ATP6V1C1, SELENOH, RFX3, PYGL, RPP21, DNAJC12, SCG3, SEC11C, TMEM121, SMAD9, SRGAP1, BLOC1S4, ANOS1, SMC5, CCDC106, CDKN2D, RBM24, RSF1, MECP2, CLDND1, GNPTG, LYST, PELO, JADE3, DAAM1, MAOB, ENOX1, PLAAT3, KLB, DAB1, INSM1, ZBTB4, ENPP5, RGS17, TMEM11, RORA, BMPR2, HID1, NME3, SLTM, EVL, LRRC8D, TOX3, CHGB, TRMT112, CLIC4, RFC1, SSX2IP, RAB3C, PAX6, ARMCX3, RAB2A, ATP6V0C, SYT7, R3HDM1, SLC25A30, PALM2AKAP2, NUDT3, BAD, RSBN1L, SRRM2, CIAO2B, FBXO9, VPS41, SNRPN, PTMS, USP18, SAYSD1, IFT20, JAK1, PPP2R5C, NAV3, TCEAL4, MARCKSL1, ACSL4, SLC18A1, ERP29, DNAJC1, PNISR, SMIM14, MIPOL1, ZDHHC14, ITGAV, ID1, ERI3, HOOK3, HECTD4, CPSF6, CCN3, WWOX, CYRIB, CRACDL, PTPRT, LMX1A, FAF1, CBFB, CXXC4, PTPRA, HNRNPR, BOD1L1, DYNC1LI2, CCT2, CDK19, RASSF7, HOXA10, LEO1, NFAT5, MAFB, SLIT3, RHEB, NTAN1, ZNF32, ATF4, STK39, SIK2, GAMT, ELAPOR1, ROBO1, SCAI, ARL4C, CETN3, LHFPL6, FRMD3, BZW1, CEP57, DOCK10, FHL1, LSM4, ZFYVE16, TIMP2, SMARCA4, UPF3A, JMY, USP51, PLCXD3, HDAC2, IFT74, PPIL4, AKR1B1, SNAP25, IL13RA1, TMEM50A, TMC6, NUPR1, CSNK1E, ITGB1, CDK5R2, RAP1GAP2, CYFIP2, KLHL2, OCLN, URAD, SNX1, PSENEN, STIM2, SVIP, HOMER2, BBS9, MPHOSPH8, TRAPPC6B, TMX3, SELENOK, OGFOD3, SOX4, WDR33, BCAS4, MAGED2, CDON, BNIP3, BCL11A, MRAP, UBE2E3, IRF2BP2, HMGN2, SYTL2, TCEAL8, PNP, SNRNP70, EHBP1, CBFA2T2, MRPL36, SUPT3H, TMEM123, PRR14L, CALB1, NF1, PLEKHO1, HOXC6, SRSF2, TFF3, NIPSNAP2, PTPRK, APLP2, PLPPR1, XPR1, CTNNBIP1, PYCR2, ZNF22, PYGB, AP3S1, BRI3, COQ10B, ERC1, MIF, UNC80, TP53BP1, PCBD1, SUSD4, PRKN, POGZ, IL1RAPL2, NEUROD1, QPCT, TECR, CACNA2D2, TAFA1, RAD54L2, TRADD, HIPK3, ACTR10, VEGFB, XPA, GPR160, TMED3, BNIP2, NR3C1, CDX2, SELENOS, ANKIB1, BICDL1, BNIP3L, TWSG1, SLC35G2, HERPUD1, PLAT, CDC37L1, DUSP26, HSF2, LYSMD2, EML4, SSTR2, TAF13, TMBIM4, HSBP1L1, DENND6A, LAMP1, FGD6, PARK7, SYPL1, TMED8, BRK1, MCC, CNIH2, PLCH1, FBXO33, TRPC1, MYO1B, SMIM7, DICER1, ATP6V1B2, CNNM2, FAM204A, PRMT1, PHLDA1, FHIP1B, HYPK, HEPACAM2, UBN2, KCNH8, KHDRBS2, EEF1A1, SORBS2, HAGH, CTSF, RPS24, STXBP5, PCSK1, DYNLT2B, RFX6, CKAP4, ATP6V0E1, FAM20C, SIMC1, ENO1, SERPINE1, PHF6, IKBIP, DIPK2A, BBLN, CHGA, LRMDA, FAM149A, LRP11, OGFOD2, CDHR3, CPE, MDGA2, ATP6AP2, IER2, SLC35D3, SOCS5, RBFOX2, SPIRE1, SOD1, REEP5, MAN1A1, AZIN1, RAB3IP, PLEKHA3, ODF2L, TAMALIN, SNX5, KIF1B, GTF2A2, GPRIN3, ATP6V0A1, SPSB2, FHIT, EID1, DENND4A, BAMBI, MATR3, SNAPC1, RSRC2, SMIM11, FAM89B, NME7, CD164, TMEM150C, EEIG2, DNM3, GEMIN8, CSNK1G1, DNAJA1, ANKRD12
